Paper: PMC9127089 (part 1 of 2)
Gene lists read by software from the paper's tables and supplementary files (Rummagene). Names were converted to human gene symbols, whatever the organism studied; row order is not kept.

Column: Table_2.xlsx-Sheet1-Unnamed_1
Caption: cluster. Cell types were annotated to known biological types with the canonical marker genes (**Supplementary Table S2**)  Click here for additional data file
Genes (31): ACTA2 CD14 CD163 CD3D CD3E CD3G CD68 CD7 CD79A CD79B CDH5 COL1A2 COL3A1 COL6A1 CSF1R DCN ENG ERG FAP FGFBP2 GNLY ICAM2 IL7R KDR KLRF1 MS4A1 MZB1 PDPN PECAM1 S100A8 VWF

Column: Table_10.xlsx-TableS10_cellchat_result_of_T_a-Unnamed_3
Caption: the immune populations’ interactions with outgoing and incoming pathways, between ligands, receptors, and cofactors (**Supplementary Table S10**)  Click here for additional data file
Genes (103): ADGRE5 ADM ALCAM ANXA1 APP BAG6 BTLA C3 CADM1 CCL14 CCL20 CCL3 CCL3L1 CCL4 CCL5 CD226 CD40LG CD48 CD6 CD69 CD70 CD80 CD86 CD96 CD99 CDH5 CLEC2B CLEC2D CXCL10 CXCL12 CXCL16 CXCL2 CXCL3 CXCL8 CXCL9 DLL1 ENTPD1 F11R F2 FASLG FLT3LG GAS6 GRN GZMA HLA-A HLA-B HLA-C HLA-DMA HLA-DMB HLA-DOA HLA-DOB HLA-DPA1 HLA-DPB1 HLA-DQA1 HLA-DQA2 HLA-DQB1 HLA-DRA HLA-DRB1 HLA-DRB5 HLA-E HLA-F ICAM1 ICAM2 ICOSLG IFNG IGF1 IL16 IL1A IL1B ITGB2 LAMB3 LCK LGALS9 MIF MPZL1 NAMPT NCAM1 NECTIN2 PDCD1LG2 PECAM1 PLG PROS1 PTPRC PTPRM PVR RARRES2 RETN SELPLG SEMA4A SEMA4D SEMA7A SIGLEC1 TGFB1 THBS1 TIGIT TNF TNFSF14 TNFSF9 VEGFA VEGFB VTN XCL1 XCL2

Column: Table_10.xlsx-TableS10_cellchat_result_of_T_a-Unnamed_4
Caption: the immune populations’ interactions with outgoing and incoming pathways, between ligands, receptors, and cofactors (**Supplementary Table S10**)  Click here for additional data file
Genes (85): ADORA2A ALCAM AXL C3AR1 CADM1 CALCRL CAP1 CCR1 CCR5 CCR6 CD226 CD244 CD27 CD28 CD36 CD4 CD40 CD44 CD47 CD55 CD6 CD72 CD74 CD8A CD8B CD99 CDH5 CMKLR1 CTLA4 CXCR1 CXCR2 CXCR3 CXCR4 CXCR6 F11R F2R FAS FLT1 FLT3 FPR1 FPR2 HAVCR2 ICAM1 ICAM2 ICOS IGF1R IL1R2 INSR ITGAL KIR2DL1 KLRB1 KLRC1 KLRC2 KLRK1 LILRB1 LTBR MERTK MPZL1 MRC1 NCAM1 NCR3 NECTIN2 NOTCH2 PDCD1 PECAM1 PILRA PLXNB2 PLXNC1 PTPRC PTPRM PVR SDC1 SDC4 SELL SORT1 SPN TIGIT TLR4 TMIGD3 TNFRSF14 TNFRSF1A TNFRSF1B TNFRSF9 VCAM1 XCR1

Column: Table_10.xlsx-TableS10_cellchat_result_of_T_a-Unnamed_9
Caption: the immune populations’ interactions with outgoing and incoming pathways, between ligands, receptors, and cofactors (**Supplementary Table S10**)  Click here for additional data file
Genes (46): ADGRE5 ALCAM APP BTLA CALCR CD226 CD40 CD48 CD6 CD70 CD80 CD86 CD96 CD99 CDH5 CRYGC ENTPD1 F11R FASLG FLT3 GRN ICOS IGF1 IL16 IL1A ITGB2 LCK MIF MPZ NAMPT NCAM1 PDCD1LG2 PECAM1 PROS1 PTPRC PTPRM PVR SELPLG SEMA3F THBS1 TIGIT TNF TNFRSF9 TNFSF14 VEGFA VTN

Column: Table_4.xlsx-Sheet1-Unnamed_1
Caption: cluster, C3-GZMK-CD8T, specifically expressed marker genes including GZMK, DUSP4, and COTL1 (Figure 2E and **Supplementary Table S4**)  Click here for additional data file
Genes (19): CCL3 CCR6 CCR7 CTLA4 CXCR3 CXCR4 CXCR6 FOXP3 GZMA GZMB GZMH IL2RA IL7R LAG3 MKI67 PCNA PDCD1 S100A4 TOP2A

Column: Table_6.xlsx-TableS6_markers_of_each_T_and_N-Unnamed_7
Caption: T cell clusters, and 2 NK clusters (Figures 3A, B, Supplementary Figure S3E, and **Supplementary Table S6**)  Click here for additional data file
Genes (699): ABCC3 ABHD17A ABI3 ACRBP ACTB ACTG1 ADAM19 ADGRG1 ADRB2 ADTRP AFF3 AGTRAP AHNAK AIF1 AKAP19 AKR1C3 ALOX12 ALOX5AP ALYREF ANKRD28 ANXA1 ANXA2 ANXA3 ANXA4 ANXA5 AOAH AP1S2 AP2S1 AP3M2 APLP2 APMAP APOBEC3C APOBEC3G APP AQP3 AREG ARHGAP18 ARHGAP6 ARID5B ARL4C ARL6IP1 ARPC1B ARPC3 ASAH1 ASAP2 ASCL2 ATG2A ATOX1 ATP2B1 ATP5MC3 ATP6V0B ATP6V0D1 ATP6V1B2 B4GALT1 BANK1 BCL11A BCL2A1 BEND2 BEX1 BEX3 BHLHE40 BID BIRC3 BMP6 BNIP3L BTK C12orf57 C12orf75 C19orf33 C1orf162 C1orf21 C1orf56 CA2 CALM2 CALR CAPG CARD16 CARHSP1 CASP1 CASP3 CATSPER1 CAV2 CAVIN2 CCDC50 CCL3 CCL3L1 CCL4 CCL4L2 CCL5 CCR7 CD160 CD247 CD27 CD28 CD300A CD320 CD38 CD40LG CD52 CD59 CD63 CD68 CD69 CD7 CD74 CD79B CD82 CD8A CD8B CD9 CDK12 CDK2AP1 CDK2AP2 CDKN1A CEBPB CEBPD CEP78 CES1 CFL1 CHCHD2 CHI3L2 CHST12 CHST2 CISD2 CISH CLDN5 CLEC11A CLEC1B CLIC1 CLIC3 CLTA CLU CMC1 CMPK2 CMTM5 CNPY3 COL6A2 CORO1A CORO1B CORO1C COTL1 COX5A CREB5 CREG1 CRELD2 CRIP1 CRIP2 CRYM CST3 CST7 CTBP2 CTDSPL CTLA4 CTNNAL1 CTSA CTSC CTSD CTSS CTSW CTSZ CTTN CX3CR1 CXCL3 CXCL5 CXCL8 CXCR3 CXCR4 CXCR6 CXXC5 CYB561A3 CYBA CYC1 CYCS DAB2 DDAH2 DDIT4 DEK DENND2C DNAJB1 DNAJB11 DNAJC9 DSE DTHD1 DUSP1 DUSP2 DYNLL1 E2F1 EBP EFHD2 EIF4A1 ELOVL7 ENKUR ENO1 EOMES EPB41L3 EPSTI1 ERN1 ESAM F13A1 F2R FABP5 FAM110A FAM13A FAM43A FAXDC2 FCER1G FCGR1A FCGR2A FCGR3A FCN1 FCRL3 FCRL6 FES FFAR2 FGFBP2 FGL2 FGR FHIT FHL1 FKBP11 FKBP1A FOS FOSB FPR1 FTH1 FTL FUT7 FXYD2 G0S2 GABARAP GABARAPL1 GADD45A GAPDH GAPT GAS2L1 GAS7 GATA2 GATA3 GBP1 GBP5 GFI1B GFOD1 GLIPR2 GLRX GLUL GMPR GNAQ GNG11 GNG5 GNLY GP1BA GP1BB GP9 GPR155 GPR171 GPR183 GSN GSTO1 GSTP1 GTF3C6 GUCY1B1 GZMA GZMB GZMH GZMK GZMM H1-0 H1-2 H1-3 H1-4 H2AC13 H2AC20 H2AC6 H2AC8 H2AZ1 H2BC11 H3-3A H3C10 HAVCR2 HBA1 HBA2 HBB HBD HBQ1 HERPUD1 HGD HLA-DMA HLA-DMB HLA-DPA1 HLA-DPB1 HLA-DQA1 HLA-DQB1 HLA-DRA HLA-DRB1 HMGB1 HMGB2 HNRNPAB HOPX HPGD HPSE HSBP1 HSH2D HSP90AA1 HSP90AB1 HSP90B1 HSPA1B HSPA5 HSPB1 HVCN1 ICOS ID2 ID3 IDH2 IER2 IER3 IFI16 IFI44L IFI6 IFITM2 IFITM3 IFNG IFNGR1 IFRD1 IGFBP2 IGFBP4 IGFBP7 IL18 IL18R1 IL18RAP IL1B IL2RB IL32 IL7R IQGAP1 IRF7 IRF8 IRF9 ISG15 ISG20 ITGA2B ITGAM ITGAX ITGB1 ITGB2 ITGB3 ITGB5 ITM2A ITM2C JCHAIN JPT1 JUN JUNB KCNMB1 KDELR2 KIR2DL3 KIR2DL4 KIR3DL1 KLF6 KLRB1 KLRC1 KLRC2 KLRC3 KLRD1 KLRF1 KLRG1 KLRK1 KNOP1 LAG3 LAIR2 LAP3 LAT2 LCN2 LCP1 LDHA LEF1 LGALS1 LGALS3 LGALSL LILRA4 LILRB1 LIM2 LIME1 LIMS1 LMNA LMO2 LMO4 LPAR6 LRRN3 LTB LTBP1 LTK LY6G6F LYAR LYL1 LYN LYST LYZ MAF MAFF MAL MAN1A1 MANF MAP1A MAP3K7CL MAP3K8 MARCKS MATK MCTP1 MEIS1 METRNL MFAP3L MFSD1 MGLL MIF MIS18BP1 MLC1 MLEC MMD MMRN1 MNDA MPIG6B MPP1 MPST MRPL51 MS4A6A MSC MT-CO1 MT-CO2 MT-CO3 MT1E MT2A MTSS1 MTURN MXD1 MYBL1 MYC MYEOV MYL9 MYLK MYO1F MYOM2 MZB1 NAMPT NASP NCAM1 NCF1 NCOA4 NCOR2 NCR1 NCR3 NDUFV2 NELL2 NEXN NFE2 NFKBIA NFKBIZ NID1 NKG7 NME2 NPDC1 NR4A2 NRGN NUCB2 NUCLEOLIN OAZ1 ODC1 ORAI2 OSTC OXTR P4HB PADI4 PARVB PASK PATL2 PDE5A PDGFA PDIA6 PDLIM1 PDZK1IP1 PEAR1 PF4 PF4V1 PFN1 PGAM1 PGRMC1 PHACTR2 PHB1 PIK3AP1 PKM PLA2G12A PLAC8 PLAUR PLCG2 PLD4 PLEK PLEKHO1 PLOD2 PLSCR1 PMAIP1 POLR1F PPBP PPIA PPIB PPP1R14A PPP1R14B PRDM1 PRDX1 PRELID1 PRF1 PRKAR2B PRKCB PRMT1 PRSS23 PSAP PSMA3 PSMA4 PSMB2 PSME2 PTCRA PTGDR PTGDS PTGIR PTGS1 PTMS PTPN12 PTPN7 PTPRE PYCARD PYGL PYHIN1 QKI RAB11FIP1 RAB27B RAB32 RAC1 RAMP1 RASSF4 RETN RGCC RGS1 RGS18 RHOC RHOG RHOQ RORA RPL10 RPL13 RPLP0 RPS12 RPS18 RPS2 RPS6 RRAS RRBP1 RTKN2 RTN1 RTN3 RUFY1 S100A10 S100A11 S100A12 S100A4 S100A6 S100A8 S100A9 S100B S1PR5 SAMD3 SAT1 SCPEP1 SDF2L1 SEC11C SEC61B SELENOS SELP SEPTIN11 SERPINB1 SERPINF1 SH2D1A SH2D1B SH3BGRL2 SH3BGRL3 SIT1 SKAP2 SLAMF7 SLBP SLC16A3 SLC25A5 SLC40A1 SLC44A1 SLC4A10 SMIM14 SMIM5 SMOX SMPD3 SNCA SNRPG SNX10 SOCS3 SOD2 SOX4 SPARC SPCS2 SPCS3 SPIB SPON2 SPTSSB SRGN SSR3 SSR4 STAT1 STMN1 STON2 STX11 STXBP2 SUB1 SYNE2 SYNGR1 SYTL4 TAGLN2 TAL1 TALDO1 TBX21 TBXAS1 TCF4 TCF7 TENT5C TESC TEX9 TFPI TGFBR3 THBS1 TIGIT TIMM8B TIMP1 TLE1 TMEM158 TMEM176A TMEM176B TMEM40 TMSB10 TMSB4X TMT1A TNF TNFAIP2 TNFAIP3 TNFRSF18 TNFRSF1B TNFRSF4 TNFSF10 TNFSF4 TPD52 TPI1 TPM1 TPM2 TPM4 TRADD TRAT1 TREML1 TRIM58 TSC22D1 TSHZ2 TSPAN13 TSPAN33 TSPAN4 TSPO TTC38 TUBA1B TUBA1C TUBA4A TUBB1 TUBB4B TUBB6 TXN TYMP TYROBP UBE2J1 UCP2 UGCG VASP VCP VDAC1 VDAC3 VIM VMP1 XAF1 XBP1 XCL1 XCL2 YBX3 YWHAE YWHAH YWHAQ ZBP1 ZBTB16 ZEB2 ZFP36 ZNF683 ZYX

Column: Table_9.xlsx-Sheet1-Unnamed_1
Caption: (KCs), macrophage cells (TMs), and tissue monocytes (Monos) (Figures 5A–D and Supplementary Tables S8, **9**)  Click here for additional data file
Genes (9): CD14 CD163 CD1C CD5L CLEC9A MARCO PTPRC TIMD4 VCAM1

Column: Table_7.xlsx-TableS7_markers_of_each_B_cell-markers_of_each_B_cell_cluster_in_PBMC
Caption: Click here for additional data file
Genes (407): ABHD17A ACP5 ACTB ACTG1 ADAM28 AFF3 AHNAK AHNAK2 AIF1 AIM2 AIRE ALOX5AP ALYREF ANP32E ANXA1 ANXA2 ANXA4 ANXA5 AP2S1 APLP2 AQP3 ARID3A ARID5B ARL4C ARL6IP1 ARPC1B ARPC3 ASAH1 ATP2B1 ATP5MC3 B4GALT1 BANK1 BCL2A1 BCL7A BIRC3 BLK BRI3 BTG2 BTK BTLA C12orf57 C12orf75 C1orf56 CALHM6 CALM2 CAPG CARD16 CASP1 CCDC167 CCDC50 CCL4 CCL4L2 CCL5 CCND2 CCR7 CD180 CD19 CD1C CD22 CD24 CD247 CD27 CD28 CD38 CD40 CD63 CD68 CD69 CD7 CD70 CD72 CD74 CD79A CD79B CD82 CD86 CD8A CD8B CD9 CDCA7L CDK6 CEBPB CEBPD CFL1 CHCHD2 CLIC1 CLIC3 CNFN CNPY3 CNTNAP2 COCH CORO1A CORO1C COTL1 COX5A CPNE5 CRIP1 CRTAP CST7 CTSB CTSC CTSD CTSW CX3CR1 CXCR3 CXCR4 CXXC5 CYBA CYCS CYRIA DAAM1 DDIT4 DEK DUSP1 DUSP11 DUSP2 DUSP21 DUSP22 DUSP23 DYNLL1 EBI3 EFHD2 EGR1 EIF4A1 ERN1 FCER1G FCER2 FCGR3A FCN1 FCRL1 FCRL2 FCRL3 FCRL5 FCRLA FGFBP2 FGL2 FGR FKBP11 FOS FOSB FPR1 FTH1 GABARAP GAPDH GBP1 GBP5 GH1 GLIPR2 GLRX GNG7 GNLY GPR183 GRN GSTO1 GSTP1 GTF3C6 GZMA GZMB GZMH GZMK GZMM H1-10 H2AZ1 H2AZ2 H4C3 HCK HERPUD1 HEXB HLA-DOA HLA-DOB HLA-DPA1 HLA-DPB1 HLA-DQB1 HLA-DRA HLA-DRB1 HMGN2 HOPX HSP90AA1 HSP90B1 HSPA6 HSPA8 HSPB1 HSPD1 HSPE1 HVCN1 ID2 ID3 IDH2 IER2 IFI30 IFITM2 IFITM3 IGLL5 IL32 IL4R IL7R IRF7 IRF8 ISG15 ISG20 ITGAX ITGB1 ITGB2 ITM2A ITM2C JCHAIN JPT1 JUN JUNB KCNA5 KCNG1 KLF6 KLK1 KLRB1 KLRC1 KLRD1 KLRG1 KLRK1 KYNU LAT2 LCP1 LDHA LGALS1 LGALS12 LGALS13 LILRB2 LIME1 LIMS1 LTB LY86 LYAR LYL1 MACROD2 MAF MAL MAP3K8 MARCKS MARCKSL1 MATK MCL1 MEF2C METRNL MID1IP1 MS4A1 MT2A MTSS1 MXD1 MYO1F MZB1 NCAPG2 NCF1 NCOR2 NCR3 NDUFV2 NEIL1 NFKBID NGFR NIBAN3 NKG7 NME2 NPC2 NR4A2 NUCB2 NUCLEOLIN OAS1 OAZ1 ODC1 PA2G4 PCDH9 PDIA6 PFN1 PGAM1 PGLS PHACTR1 PHACTR2 PKM PLCG2 PLD4 PLEK PLEK2 PLEKHO1 PLPP5 PMEPA1 POU2AF1 POU2F2 PPA1 PPIA PPIB PPP1R14A PRDM1 PRDX1 PRDX2 PRELID1 PRF1 PRKCB PSAP PSME2 PTGER2 PTGS2 PTPRE PYCARD PYHIN1 QPCT RAB11FIP1 RALGPS2 RAN RGS1 RGS2 RGS21 RHOB RHOC RHOG RHOQ RORA RPL22L1 RRBP1 S100A10 S100A11 S100A4 S100A6 S100A8 S100A9 SAMD3 SAT1 SCIMP SCN3A SCPEP1 SEC11C SEC61B SEL1L3 SELENOS SERPINA1 SERPINB1 SGK1 SH3BGRL3 SIGLEC6 SLAMF7 SLC25A5 SLC2A3 SLC35B1 SMARCB1 SMC4 SNRNP25 SOX4 SPIB SPON2 SRGN SSPN SSR4 SSRP1 STAT1 STEAP4 STMN1 STRBP STX7 SUB1 SYK SYNE2 TAGLN2 TALDO1 TCF4 TCF7 TCL1A TEX9 TGFBR3 TIGIT TIMP1 TKT TLE1 TLR10 TMEM167A TMSB10 TMSB4X TNFAIP3 TNFRSF13B TNFRSF13C TNFRSF1B TPI1 TPM4 TRAT1 TSPAN13 TSPO TUBB4B TUBB6 TXN TXNDC5 TYROBP UBE2J1 UCP2 UGCG VASP VCP VDAC3 VIM VMP1 VOPP1 VPREB3 WARS1 WEE1 XBP1 YBX3 YWHAE YWHAH ZBTB32 ZEB2 ZFP36 ZYX

Column: Table_7.xlsx-TableS7_markers_of_each_B_cell-Unnamed_7
Caption: Click here for additional data file
Genes (392): ABHD17A ACP5 ACTB ACTG1 ADAM28 AFF3 AHNAK AIF1 AIM2 AIRE ALOX5AP ALYREF ANP32E ANXA1 ANXA2 ANXA4 ANXA5 AP2S1 APLP2 AQP3 ARID3A ARID5B ARL4C ARL6IP1 ARPC1B ARPC3 ASAH1 ATP2B1 ATP5MC3 B4GALT1 BANK1 BCL2A1 BCL7A BIRC3 BLK BRI3 BTG2 C12orf57 C12orf75 C1orf56 CALHM6 CALM2 CAPG CARD16 CASP1 CCDC167 CCDC50 CCL4 CCL4L2 CCL5 CCND2 CCR7 CD180 CD19 CD1C CD22 CD24 CD247 CD27 CD28 CD38 CD40 CD63 CD68 CD69 CD7 CD70 CD72 CD74 CD79A CD79B CD82 CD86 CD8A CD8B CD9 CDCA7L CDK6 CEBPB CEBPD CFL1 CHCHD2 CLIC1 CLIC3 CNFN CNPY3 CNTNAP2 COCH CORO1A CORO1C COTL1 COX5A CPNE5 CRIP1 CRTAP CST7 CTSB CTSC CTSD CTSW CX3CR1 CXCR3 CXCR4 CXXC5 CYBA CYCS CYRIA DAAM1 DDIT4 DEK DUSP1 DUSP2 DYNLL1 EBI3 EFHD2 EGR1 EIF4A1 ERN1 FCER1G FCER2 FCGR3A FCN1 FCRL1 FCRL2 FCRL3 FCRL5 FCRLA FGFBP2 FGL2 FGR FKBP11 FOS FOSB FPR1 FTH1 GABARAP GAPDH GBP1 GBP5 GLIPR2 GLRX GNG7 GNLY GPR183 GRN GSTO1 GSTP1 GTF3C6 GZMA GZMB GZMH GZMK GZMM H1-10 H2AZ1 H2AZ2 H4C3 HCK HERPUD1 HEXB HLA-DOA HLA-DOB HLA-DPA1 HLA-DPB1 HLA-DQB1 HLA-DRA HLA-DRB1 HMGN2 HOPX HSP90AA1 HSP90B1 HSPA6 HSPA8 HSPB1 HSPD1 HSPE1 HVCN1 ID2 ID3 IDH2 IER2 IFI30 IFITM2 IFITM3 IGLL5 IL32 IL4R IL7R IRF7 IRF8 ISG15 ISG20 ITGAX ITGB1 ITGB2 ITM2A ITM2C JCHAIN JPT1 JUN JUNB KCNG1 KLF6 KLK1 KLRB1 KLRC1 KLRD1 KLRG1 KLRK1 KYNU LAT2 LCP1 LDHA LGALS1 LILRB2 LIME1 LIMS1 LTB LY86 LYAR LYL1 MACROD2 MAF MAL MAP3K8 MARCKS MARCKSL1 MATK MCL1 MEF2C METRNL MID1IP1 MS4A1 MT2A MTSS1 MXD1 MYO1F MZB1 NCF1 NCOR2 NCR3 NDUFV2 NEIL1 NFKBID NIBAN3 NKG7 NME2 NPC2 NR4A2 NUCB2 NUCLEOLIN OAS1 OAZ1 ODC1 PA2G4 PCDH9 PDIA6 PFN1 PGAM1 PGLS PHACTR1 PHACTR2 PKM PLCG2 PLD4 PLEK PLEKHO1 PLPP5 PMEPA1 POU2AF1 POU2F2 PPA1 PPIA PPIB PPP1R14A PRDM1 PRDX1 PRDX2 PRELID1 PRF1 PRKCB PSAP PSME2 PTGER2 PTGS2 PTPRE PYCARD PYHIN1 QPCT RAB11FIP1 RALGPS2 RAN RGS1 RGS2 RHOB RHOC RHOG RHOQ RORA RPL22L1 RRBP1 S100A10 S100A11 S100A4 S100A6 S100A8 S100A9 SAMD3 SAT1 SCIMP SCN3A SCPEP1 SEC11C SEC61B SEL1L3 SELENOS SERPINA1 SERPINB1 SGK1 SH3BGRL3 SIGLEC6 SLAMF7 SLC25A5 SLC2A3 SLC35B1 SMARCB1 SMC4 SNRNP25 SOX4 SPIB SPON2 SRGN SSPN SSR4 SSRP1 STAT1 STEAP4 STMN1 STRBP STX7 SUB1 SYK SYNE2 TAGLN2 TALDO1 TCF4 TCF7 TCL1A TEX9 TGFBR3 TIGIT TIMP1 TKT TLE1 TLR10 TMEM167A TMSB10 TMSB4X TNFAIP3 TNFRSF13B TNFRSF13C TNFRSF1B TPI1 TPM4 TRAT1 TSPAN13 TSPO TUBB4B TUBB6 TXN TXNDC5 TYROBP UBE2J1 UCP2 UGCG VASP VCP VDAC3 VIM VMP1 VOPP1 VPREB3 WARS1 WEE1 XBP1 YBX3 YWHAE YWHAH ZBTB32 ZEB2 ZFP36 ZYX

Column: Table_5.xlsx-TableS5_markers_of_each_B_cell-markers_of_each_B_cell_cluster
Caption: and acquired the differentially expressing genes of each cluster (Supplementary Figures S2H, I and **Supplementary Table S5**)  Click here for additional data file
Genes (1440): AAK1 AATF ABCB9 ABHD17A ABHD3 ABRACL ACAP2 ACBD3 ACKR5 ACTB ACTG1 ACTN4 ADA2 ADAM28 ADD1 ADGRE5 ADK AEBP1 AFF3 AGO2 AGPAT5 AHNAK AIF1 AIM2 AKAP13 AKNA ALB ALG13 ALG2 ALG5 ALOX5AP AMN ANAPC16 ANKRD11 ANKRD13A ANKRD28 ANKRD37 ANP32A ANXA1 ANXA11 ANXA2 AP2S1 APLP2 APMAP APOL6 APP APPL1 AQP3 ARAP2 AREG ARF4 ARFGAP3 ARGLU1 ARHGAP18 ARHGAP24 ARHGAP25 ARHGAP9 ARHGEF18 ARID1B ARID3A ARID4B ARID5B ARL4C ARL4D ARL6IP5 ARPC1B ARPC2 ARPC5 ARPP19 ARSA ASAH1 ASAP1 ASXL2 ATF3 ATF4 ATF5 ATF7IP ATOX1 ATP1B3 ATP2A3 ATP2B1 ATP5F1C ATP5F1E ATP5IF1 ATP5MC2 ATP5MC3 ATP6V0B ATP6V0C ATP6V1G1 ATR ATXN1 B2M B4GALT1 BACC1 BACH1 BACH2 BAG3 BANK1 BANP BASP1 BAZ1A BAZ2B BBX BCAS2 BCL10 BCL11A BCL11B BCL2 BCL2A1 BCL2L11 BCL3 BCL6 BCL7A BDP1 BHLHE40 BHLHE41 BID BIRC2 BIRC3 BLK BNIP2 BNIP3L BPTF BRD1 BRD7 BRI3 BRSK1 BST2 BTF3 BTF3L4 BTG1 BTG2 BTK BTLA BUB3 C12orf75 C1orf162 C1orf56 C6orf62 C9orf72 C9orf78 CACYBP CALHM6 CALM1 CALM2 CALM3 CALR CALU CAMK1D CAMK2D CANX CAPG CAPN7 CASP8 CAV1 CBX4 CBX6 CCDC107 CCDC191 CCDC50 CCDC85B CCDC88A CCDC93 CCL3 CCL4 CCL4L2 CCL5 CCND2 CCNG2 CCNH CCNI CCPG1 CCR6 CCR7 CCSER2 CCT4 CCT5 CD164 CD19 CD2 CD22 CD24 CD247 CD27 CD2AP CD37 CD38 CD3D CD3E CD3G CD4 CD44 CD47 CD48 CD52 CD55 CD59 CD63 CD69 CD7 CD70 CD72 CD74 CD79A CD79B CD81 CD82 CD83 CD8A CD8B CD9 CD96 CD99 CDC25B CDC34 CDC42SE1 CDCA7L CDK2AP2 CDK6 CDKN2D CDYL CEBPB CEBPD CELF2 CEMIP2 CENPC CENPM CEP135 CFL1 CFLAR CHAF1A CHCHD10 CHCHD2 CHD1 CHD9 CHIC2 CHLSN CHML CHMP1B CHORDC1 CHPF CHPT1 CHRAC1 CHST12 CHST2 CIB1 CIITA CITED2 CKAP2 CKAP4 CKLF CKS2 CLDND1 CLEC12A CLEC2B CLEC2D CLEC4C CLIC1 CLIC3 CLMB CLN8 CLPTM1L CMC1 CMTM6 CMTM7 CNOT2 CNOT6L COBLL1 COMMD6 COMT COPA COPG1 CORO1A CORO1C COTL1 COX4I1 COX6C COXFA4 CPEB4 CPNE5 CR2 CREB3L2 CRELD2 CREM CRIP1 CRTAM CRYBG1 CSF2RB CSK CST3 CST7 CTBP1 CTNNB1 CTSB CTSC CTSD CTSH CTSS CTSW CXCR3 CXCR4 CXXC5 CYB561A3 CYB5R3 CYBA CYBB CYFIP2 CYRIA CYRIB CYSLTR1 CYSTM1 DAAM1 DAD1 DAPP1 DBI DBNL DCK DDIT4 DDOST DDRGK1 DDX21 DDX24 DDX27 DDX3Y DDX5 DEK DERL3 DFFA DGKD DHRS7 DHX36 DIP2A DIPK2A DMXL1 DNAJB1 DNAJB11 DNAJB12 DNAJB13 DNAJB4 DNAJB6 DNAJB9 DNAJC1 DNAJC11 DNAJC12 DNAJC13 DNAJC3 DNMBP DOK2 DPYSL2 DR1 DSTN DUSP2 DUSP21 DUSP22 DUSP5 DYNC1I2 DYNLL1 DYNLT1 EAF2 EBF1 EDEM1 EEA1 EEF1A1 EEF1B2 EEF1G EEIG1 EFHD2 EGLN3 EGR1 EIF1B EIF2AK4 EIF4G2 EIF5 EIF5B ELF1 EMC7 EML4 EMP3 ENC1 ERGIC1 ERGIC2 ERLEC1 ERN1 ERO1B ETS1 ETV3 EVI2B EVL FABP5 FADS1 FADS3 FAM107B FAM133B FAM13A FAM177A1 FAM3C FAU FBP1 FBXO33 FBXW7 FCER1G FCER2 FCGRT FCMR FCRL1 FCRL2 FCRL3 FCRL5 FCRLA FERMT3 FGFBP2 FGL2 FGR FKBP11 FKBP2 FLNA FNBP1 FNBP4 FNDC3A FNDC3B FOS FOSB FOSL2 FOXP1 FTH1 FUS FYB1 FYN FYTTD1 G0S2 G3BP2 GAB1 GABARAP GABARAPL1 GADD45A GADD45B GAPDH GAPT GAS6 GBP4 GCC2 GDI2 GET3 GGA1 GGA2 GH1 GIMAP7 GLIPR1 GLO1 GLRX GLT8D1 GLUL GMPPB GNA13 GNA15 GNAS GNB1 GNB5 GNG2 GNG5 GNLY GOLGA8B GPATCH2L GPBP1 GPCPD1 GPR171 GPR18 GPR183 GPR65 GRB2 GRHPR GRN GSPT1 GSTP1 GUK1 GZMA GZMB GZMH GZMK GZMM H1-10 H1-2 H2AC6 H2AJ H2AX H2AZ2 H3-3A H3-3B H4C3 HAX1 HBA1 HBA2 HBB HCK HCLS1 HCST HDLBP HECTD1 HELZ HERPUD1 HERPUD2 HES4 HIF1A HIGD1A HIP1 HIPK1 HIPK2 HIVEP1 HLA-A HLA-B HLA-DMA HLA-DMB HLA-DOB HLA-DPA1 HLA-DPB1 HLA-DQA1 HLA-DQA2 HLA-DQB1 HLA-DRA HLA-DRB1 HLA-DRB5 HLA-E HLA-F HM13 HMCES HMGB1 HMGB2 HMGN1 HMGN2 HMGN3 HNRNPA1 HNRNPA2B1 HNRNPA3 HNRNPD HNRNPDL HNRNPH1 HNRNPK HNRNPR HNRNPU HNRNPUL1 HOPX HRK HSD17B8 HSH2D HSP90AA1 HSP90AB1 HSP90B1 HSPA1A HSPA1B HSPA4 HSPA5 HSPA6 HSPA8 HSPB1 HSPE1 HSPH1 HVCN1 ICAM2 ICE2 ICOSLG ID2 ID3 IDH3A IDI1 IER2 IER5 IFI30 IFIT2 IFITM1 IFITM2 IFNAR2 IFNG IFNGR1 IFRD1 IFT25 IFT57 IGF1R IGF2R IGFBP4 IGFLR1 IKZF1 IKZF2 IL16 IL21R IL2RB IL2RG IL32 IL3RA IL4R IL6 IL7R ING3 INPP4A IQGAP1 IQGAP2 IQSEC1 IRAG2 IRF1 IRF2BP2 IRF4 IRF7 IRF8 IRS2 ISCA1 ISG20 ITGA4 ITGA6 ITGAE ITGAL ITGB1 ITGB2 ITM2A ITM2B ITM2C ITPR1 IVNS1ABP JAK1 JAML JCHAIN JMJD6 JMY JOSD1 JSRP1 JUN JUNB JUND JUP KAT6B KDELR1 KDELR2 KDM4B KDM6B KIAA0040 KIF5B KIN KLF10 KLF2 KLF3 KLF6 KLHDC4 KLHL24 KLHL6 KLRB1 KLRC3 KLRD1 KLRK1 KMT2E KPNA2 KRTCAP2 KYNU LAIR1 LAMTOR5 LAP3 LAPTM5 LAT2 LBH LBR LCK LCP1 LDHA LDHB LDLR LDLRAD4 LEPROTL1 LFNG LGALS1 LGALS12 LGALS3 LGALS9 LIG4 LILRA4 LILRB4 LIMD2 LIME1 LITAF LMAN1 LMAN2 LMF1 LMNA LMNB1 LPIN1 LPP LRPAP1 LRRC26 LRRC59 LRRC75A LRRFIP1 LSM1 LSP1 LTB LY86 LY9 LYAR LYN MACF1 MACROD2 MACROH2A1 MAF MAF1 MAGOH MALT1 MAN1A1 MANBA MANEA MANF MAP1A MAP1LC3B MAP2K3 MAP3K8 MAPKAPK2 MAPRE2 MARCKS MBD2 MBNL1 MBNL2 MBP MCL1 MCTP2 MDFIC MDM4 MED30 MEF2A MEF2C MEI1 MESD METRNL MGAT1 MGAT2 MGAT4A MGAT5 MIDN MIER1 MIS18BP1 MKNK2 MLEC MLLT6 MNAT1 MOB3A MPEG1 MRPL18 MRPS6 MS4A1 MS4A6A MSI2 MSL2 MT-ATP6 MT-ND2 MT-ND4L MT-ND5 MT-ND6 MT2A MTFP1 MTMR6 MTPN MTSS1 MX1 MX2 MXD1 MYADM MYBL1 MYBL2 MYC MYDGF MYH9 MYL12A MYL12B MYL6 MYO1C MZB1 N4BP2 N4BP2L1 NACA NANS NAP1L1 NARF NARS1 NCF1 NCOR2 NDRG1 NDUFA7 NDUFC2 NDUFS6 NEIL1 NEK8 NFE2L2 NFKBID NFKBIZ NGFR NGLY1 NIBAN3 NIN NINJ1 NKAP NKG7 NONO NOP53 NOP58 NOPCHAP1 NPC2 NPM1 NR3C1 NR4A1 NR4A2 NR4A3 NRARP NRDC NSD3 NSMCE3 NT5E NUCB2 NUCLEOLIN NUGGC NXPE3 OAZ1 ODC1 OGT OPN3 OPTN ORAI2 OSBPL10 OSER1 OST4 OSTC OTUD1 OTULINL P2RX5 P2RY10 P2RY14 P4HB PABPC1 PABPC4 PAFAH1B2 PAG1 PAIP2 PAK2 PAPOLA PARD6A PARK7 PARP1 PARP8 PARVB PAX5 PAXX PBRM1 PBX2 PBXIP1 PCDH9 PCGF5 PCNX4 PDCD1LG2 PDCD4 PDCL3 PDE4A PDE4B PDE4D PDIA4 PDIA6 PDK1 PDLIM1 PDS5A PDXK PEG10 PELI1 PERP PFDN5 PFKFB3 PFN1 PGLS PGM3 PHACTR1 PHACTR2 PHB1 PHF10 PHF14 PHF20 PHF20L1 PHLDA1 PHPT1 PIK3AP1 PIK3IP1 PIK3R1 PIKFYVE PIM1 PIM2 PIP4K2A PIP5K1B PITPNC1 PKIG PLAAT3 PLAAT4 PLAC8 PLAUR PLCG2 PLD4 PLEK PLEKHA2 PLEKHG1 PLEKHO1 PLP2 PLPP5 PMEPA1 PMM2 PNN PNRC1 POLB POLR1D POLR1F POLR2K POMP POU2F2 PPIB PPM1K PPP1CB PPP1CC PPP1R12A PPP1R14A PPP1R14B PPP1R18 PPP1R2 PPP1R21 PPP2R5C PRCP PRDM1 PRDM11 PRDM12 PRDM13 PRDM14 PRDM2 PRDM4 PRDX2 PRDX4 PRF1 PRKAR1A PRKCB PRKCH PRMT9 PRR7 PSAP PSMA7 PSMD14 PSME1 PSME2 PTCRA PTEN PTGDS PTGER4 PTGES3 PTMA PTMS PTPN1 PTPN22 PTPN4 PTPN6 PTPRC PTPRE PTPRJ PWWP2B PYHIN1 QPCT R3HDM4 RAB11A RAB11FIP1 RAB30 RAB8B RAB9A RABAC1 RAC2 RACK1 RALA RALGAPA1 RALGPS2 RANBP2 RAP1GDS1 RAP2B RAPGEF5 RARA RASA2 RASGEF1B RASGRP1 RASGRP2 RASSF6 RB1 RBBP7 RBBP8 RBL2 RBM23 RBM38 RBM6 RCN2 RCSD1 REEP5 REL RELL1 RERE RGCC RGS1 RGS11 RGS12 RGS13 RGS2 RGS21 RGS22 RHOB RHOC RHOH RILPL2 RIOK1 RIPOR2 RNASE6 RNASEK RNASET2 RNF11 RNF115 RNF125 RNF130 RNF138 RNF139 RNF144B RNF149 RNF19A RNF213 RNF5 RNGTT RNMT RORA RPA3 RPAIN RPGR RPL10 RPL10A RPL11 RPL12 RPL13 RPL13A RPL14 RPL15 RPL17 RPL18 RPL18A RPL19 RPL21 RPL22 RPL23 RPL23A RPL24 RPL26 RPL27 RPL27A RPL28 RPL29 RPL3 RPL30 RPL31 RPL32 RPL34 RPL35 RPL35A RPL36 RPL36A RPL37 RPL37A RPL38 RPL39 RPL4 RPL41 RPL5 RPL7A RPL8 RPL9 RPLP1 RPLP2 RPN1 RPN2 RPS10 RPS11 RPS12 RPS13 RPS14 RPS15 RPS15A RPS16 RPS18 RPS19 RPS2 RPS20 RPS21 RPS23 RPS24 RPS25 RPS26 RPS27 RPS27A RPS28 RPS29 RPS3 RPS3A RPS4X RPS4Y1 RPS5 RPS6 RPS7 RPS8 RPS9 RPSA RRAD RRBP1 RRM2B RSL24D1 RSRP1 RUBCN RUBCNL RUNX3 RYBP S100A10 S100A11 S100A4 S100A6 SAMD3 SAMHD1 SAMSN1 SARAF SAT1 SATB1 SC5D SCAMP5 SCIMP SCPEP1 SCT SDC1 SDE2 SDF2L1 SDF4 SEC11C SEC24A SEC24D SEC61A1 SEC61B SEC61G SEL1L SEL1L2 SEL1L3 SELENOH SELENOK SELENOM SELENOS SELL SELPLG SEM1 SEMA7A SEPTIN6 SEPTIN7 SERF2 SERP1 SERPINF1 SET SF1 SF3B5 SFT2D2 SGK1 SH2B3 SH2D1A SH2D2A SH3BGRL SH3BGRL3 SH3BP5 SHANK3 SHISA5 SIAH2 SIDT1 SIL1 SINHCAF SIPA1 SIT1 SKAP1 SKAP2 SKIL SKP1 SLA SLAMF1 SLAMF7 SLC15A4 SLC1A5 SLC20A1 SLC25A28 SLC25A5 SLC2A3 SLC35A3 SLC35E1 SLC38A1 SLC38A10 SLC3A2 SLC44A1 SLC5A3 SLC7A5 SMAD2 SMAD3 SMAP2 SMC6 SMIM14 SMPD3 SNN SNRK SNRNP200 SNX2 SNX21 SNX29 SNX3 SNX5 SNX9 SOCS3 SOCS4 SOD1 SOD2 SOX4 SP110 SP140 SP140L SPAG4 SPART SPATS2 SPCS1 SPCS2 SPCS3 SPIB SPN SPOCK2 SPON2 SPRING1 SPTBN1 SRGN SRM SRP14 SRP9 SRSF11 SRSF3 SRSF7 SRSF9 SSBP2 SSBP4 SSPN SSR2 SSR3 SSR4 ST3GAL2 ST6GALNAC4 ST8SIA4 STAG2 STAT1 STAT2 STAT4 STIP1 STK10 STK17A STK17B STMN1 STRBP STT3B STX11 STX16 STX7 STXBP2 SUB1 SUGT1 SUSD6 SWAP70 SYAP1 SYF2 SYK SYNE1 SYNE2 SYNGR2 SYNRG SYTL3 TACC1 TAF1D TAGLN2 TAMALIN TAPT1 TBC1D1 TBC1D10C TCEA1 TCF25 TCF4 TCL1A TCP1 TCP11L2 TENT4B TENT5C TERF1 TERF2IP TFRC TGFBI TGFBR1 TGFBR2 TGIF1 THEMIS2 TIGAR TIMM8B TIMP1 TKT TLE1 TLE4 TLE5 TLN1 TM9SF1 TM9SF2 TM9SF3 TMA7 TMBIM6 TMCO1 TMED10 TMED2 TMED9 TMEM107 TMEM123 TMEM131L TMEM141 TMEM154 TMEM156 TMEM243 TMEM258 TMEM59 TMF1 TMSB10 TMSB4X TNFAIP3 TNFAIP8 TNFRSF13B TNFRSF13C TNFRSF17 TNFRSF18 TNFRSF1B TNFRSF4 TNFSF14 TNIP2 TOB1 TOMM7 TOP2B TP53I13 TPM2 TPM3 TPM4 TPT1 TRA2A TRABD TRAF4 TRAM1 TRDMT1 TRIB1 TRIM38 TSPAN13 TSPAN3 TSPYL2 TSTD1 TTC3 TTC31 TTN TUBA1A TUBA1B TUBA4A TUBB2A TUBB4B TUBB6 TXN TXNDC11 TXNDC15 TXNDC5 TXNIP TYMP TYROBP UBA52 UBAC2 UBC UBE2B UBE2D3 UBE2H UBE2I UBE2J1 UBE2K UBE2N UBE2S UCP2 UFL1 UGCG UHMK1 UNC93B1 UPP1 UQCR11 UQCRQ USP12 USP34 USP36 USP8 UTRN VAMP8 VASP VDAC3 VIM VOPP1 VPREB3 VPS37B WARS1 WASF2 WDFY2 WDR1 WDR74 WEE1 WSB1 XBP1 XCL2 XRN1 YBX3 YPEL5 YWHAH YWHAZ ZBP1 ZBTB10 ZBTB16 ZBTB18 ZBTB20 ZBTB21 ZBTB38 ZC3H13 ZC3H15 ZC3HAV1 ZCCHC7 ZDBF2 ZEB2 ZFAND2A ZFP36 ZFP36L1 ZFP36L2 ZMAT3 ZNF141 ZNF207 ZNF275 ZNF331 ZNF608 ZNF706 ZNF891
